Source: Rummagene, which extracts columns of genes from supplementary tables. Genes are given as human symbols even where the study used another organism, and not in the table's order.

Genes (6): CRP ESR1 BCL2L1 FBL FKBP8 NAAA
Column: 431_2025_Article_6213.nxml-Table_2-Unnamed_0

Genes (6): OPTN FKBP8 BCL2L1 GABARAPL2 BNIP3L GAPDH
Column: 431_2025_6213_MOESM1_ESM.docx-0-Gene

Genes (1051): SEC24C VPS39 PSMC6 RPS23 BCL2A1 DCAF12 GAA RAB10 CALCOCO2 PRPF8 SPATA33 UNC13A TRIM23 SMAD4 MAPT UBB URI1 NFATC1 BHLHE40 USP13 PLIN3 FLCN RAB30 MAP2K1 ATG14 IFNB1 RAB27A BSN CHMP4C ATF6 SERPINF1 ARG2 ZRANB1 YWHAE SNAP29 CAPNS1 TOMM22 TRAPPC4 VTI1B TOLLIP DDX5 RELA IL6R RBMX SMAD1 TOMM20 UBA52 CISD2 PSMC3 RUBCN PSMD2 FASN BMAL1 E2F1 TMED10 USP20 RPLP0 DDIT3 RAB1A ATP4A IKBKE VDAC2 RAB6A KEAP1 EPHB2 CAD IL6 JUN PSIP1 YY1 KHDRBS1 CHUK LGALS1 AGER PSMA3 KPNA2 TIA1 LAMP3 BECN2 NLRX1 FIS1 UBA1 SLC3A2 APOB KDM1A NEFH ARL13B FMR1 PSMB8 PIK3R1 IGF1 SH3BP4 UBQLN4 DNMT1 CCT4 PSMC1 WDR41 ZKSCAN3 FTH1 MCOLN1 MEFV TPM1 ACSS2 WDR45 XPO1 DFFA MARS1 WASHC1 VPS4A IL4 PSMC4 CCR5 COL1A1 FOXO1 ALDH2 PSMD11 PSEN1 SLC25A3 PPP1R15A TMEM208 RASIP1 CHMP6 SPRED2 FERMT2 TUFM LMNB1 APAF1 TRIM32 KRT18 STK4 ULK2 IFNL2 MLKL SREBF1 SNCA RNF5 RNF2 XIAP SLC2A1 NAMPT ATG4B ATG4A DNM1L PRKCD ATG2A SND1 CASP2 DNM2 JAK1 BAD BSG TBC1D15 GNL3 GBA1 CLN3 TGM2 TBC1D17 MAPK14 MFSD8 PRKAG2 PIK3R2 LDHB NBR1 EIF2AK3 HSPB1 MTCL2 HSPA1A SCD WDFY4 NIPSNAP1 NR1H4 CTSK DNAJB1 HDAC5 IGFBP3 WIPI2 AR MTMR14 DYNLL2 WDR24 SIRT1 PPP3CB TRAP1 SPP1 GFAP TUBB CTSD MYBBP1A RPLP2 UBE2V1 RAB12 TMEM39A CHMP4A TSC2 YAP1 PARK7 PTPN22 RRAGB FARSB TP53 PIR PCBP1 SLC25A13 VPS41 TBKBP1 PPP2R1A CUL4A NOD2 RNF166 RPL4 USP14 RAB41 EIF4G2 VMP1 ERN1 TNFAIP3 MCL1 BAK1 NDRG2 ARFIP2 SERPINA1 ATG9A BIRC3 TNFSF12 ULK1 PSMA1 TERT PIM2 DEPTOR TECPR2 RPS3 PRKAB2 RPS6KB1 HK2 SH3BGRL CASP3 RAB8A WNT5A ATG10 AIFM1 ZDHHC12 ISG15 COL10A1 CALR SNAP23 GSN ATG9B MAVS MTOR MYL6 SIRT5 STAT3 CDKN1B LARP1 MFN2 PRKN FLNC IL1B EEF2K C9orf72 KRAS TMEM74 LARS1 PIK3R4 TNFRSF1A TNFSF11 VEGFA IL10RA UVRAG RAB18 COPB2 YWHAH TCP1 SEC16A DCN EMD STAT1 CLU RAB24 STUB1 DVL2 IKBKG USP10 RRAGD GPR137 PLEKHM1 CFTR CTF1 RICTOR TRPM2 TUBA1B PSMB9 LAMP1 DDX3X CDKN2A DNAH8 SPTAN1 HMOX1 HSF1 AIM2 BCAP31 HDAC11 MTMR3 PARP1 BNIP3L UBQLN2 BBC3 HNRNPA2B1 DHX9 CD40LG VPS11 MTHFD1 MLST8 TAX1BP1 UBTF BCL2L2 EXOSC2 DIRAS3 BCAS3 PEX5 RAB7A HSP90B1 CAMKK2 HNRNPK EEF2 RPS28 ATM SKP1 CSNK2A1 VDAC1 CASP4 VAMP8 TGFB1 DYNC1H1 TRIM21 CCT6A RAC1 FAS RIPK1 TRIM28 WDR47 GANAB MAP1LC3A DNAJA1 IFI16 MAP2K3 TUBB4A ATP12A STING1 TRIM5 SLC35D3 RPA1 CD44 HERC1 VPS13A GPR137B MAP3K7 SIGMAR1 SIRT3 TICAM1 LAMP2 LGALS3 RAB38 SCAF4 PRKAA1 RAB13 ATP5F1B LRSAM1 PHB1 ATG101 BCL2L11 ATG7 IARS1 SDCBP ATG2B G3BP1 ANXA7 DDX17 CFLAR PABPC1 RETREG3 IGFBP5 VPS35 MCOLN3 EIF2AK2 SNX30 DAPK1 LGALS8 DEPP1 PIM1 SPTLC1 MAP3K5 RETREG1 SIDT2 NOD1 ANXA5 TBK1 MET PRKAG1 RAB33B YWHAB EZH2 PRKCI PINK1 MTMR8 MDM2 CREBBP PGK1 TOMM5 CHEK2 RSL1D1 TRAF2 HDAC8 SOD1 TTR PSMC2 JMY HSD17B12 TLK2 SPG11 NUP93 LRPPRC RAB5A WDFY3 TRAF3 CDK5 RUVBL2 GRB2 HSP90AB1 DCP2 MAP1LC3B NIPSNAP2 ELAPOR2 FUNDC2 XRCC6 PMAIP1 HADHA CHMP2B VIM TRIM13 FGF21 SIK2 HSPA4 IFNG CKAP4 PLIN4 BIRC5 ATG13 RACK1 DEPDC5 BMI1 CTSL ATG12 RUBCNL ELAVL1 PIKFYVE PRPH HDAC4 EIF4G1 LMNB2 ATP2A2 FOXK2 BCL10 TANK WAC ATG16L2 GJA1 RNF185 HSPA1B SUPT20H PPP1CA TNF ING1 FOXO3 TFAP2C BNIP3 PANX1 PIK3CB PRKDC TRAPPC1 TNPO1 TP53INP1 SMAD5 DRAM1 PIM3 GOLGA2 TP73 MYC PPP2CA CCT2 STRIP1 CASP9 ACAT1 RPS17 XBP1 SYT11 LBR ITGA5 SMCR8 RAB14 ITGB2 DAP MTDH SEC23A DAPK2 CCND1 KL TLR9 RIPK2 TRADD SLK PCNA IL15 PIN1 CCT8 GRAMD1A METTL3 HGS FNIP2 RRAGA FADD OPTN MAP1S YWHAZ DYNC1LI2 MARCHF7 RAB5B TFEB TRAF6 NUCLEOLIN KIF25 FN1 TP53BP2 S100A4 STX5 RUVBL1 EPHA1 HTT AP2M1 TIGAR SKP2 RAB2A HDAC9 TRIM59 TSG101 TRIM50 CHMP3 TBC1D5 NRBF2 CASP1 SHOC2 ERLIN2 CDC37 GABARAPL2 IFT88 PTEN INS ENDOG GBP1 IL17A SNX4 CD274 FKBP8 HDAC1 FAF1 MAPK1 PI4KB PIK3C3 PLIN2 FLNA RPN2 SQSTM1 PDCD4 FYCO1 BCL2L1 CUL4B COPB1 PEA15 INSR ESR1 RMC1 TMEM106B RPL7A ACACA CHCHD10 P4HB ATG3 XRCC5 PGAM5 PROM1 ANXA2 MYO1C VCP RAB26 CLTC AURKA LRRK2 VPS51 WIPI1 COPZ1 UBE2D1 BANF1 MYH9 SPARC SYNPO2 TFRC CUL3 ITPR1 SESN2 ERBB2 YWHAQ RIGI BRD4 LAMTOR3 OGT TM9SF1 WDR6 TNFSF10 HSPB8 TLR4 SNRNP70 NLRP1 BIRC6 VPS13D DDX6 CCAR2 CCT7 VMA12 EEF1G TMEM41B NUPR1 PKM RAF1 MAPK3 OFD1 RPTOR RPS15A TMBIM6 TOMM70 JAK2 ATP1A1 TRIM11 ZC3H12A PSMC5 TBC1D14 NR1D2 DIABLO APP RAB1B HMGA1 ACBD5 UBE2N PPARG DYNLL1 TRIM17 PLEKHF1 KAT5 VAMP7 STX17 RB1 BAG3 UBE3C HNRNPA3 ACER2 ATG5 FBP1 HNRNPA1 FBXW7 HSPD1 DDIT4 VAPB EPHA3 DYNC1I1 PFN1 ATF4 TARDBP RPS4X TUBB3 NPRL2 CTNNB1 TUBA8 TRIM65 DNAJA3 CYCS IL13 ATG4C PTRH2 SMAD3 RAB33A BMF TSC1 BOK HSPA9 ATP6AP2 HIF1A MFN1 TEX264 DDX1 RAB5C SPHK1 NPM1 CTSB RARS1 MAPK9 MFF ITGB1 EGFR IL23R SLC37A4 NR4A1 TNFRSF10B CEBPB MTMR9 CASP14 VAPA CRY1 VPS29 PSMB5 RPL23A RUNX2 DRAM2 IL24 UBE2D3 WDR45B ANXA1 HIPK2 EPHA7 EIF5 PPARA FNBP1L TUG1 HSPA8 SRC PSMA6 AVEN TRIM16 HMGB1 STBD1 TUBA1C EEF1A1 ULK3 EPM2A LDHA PTPN11 BCL2 RPS2 APOE RTCB WWOX ACIN1 C1QBP RNF213 BIRC7 PFKP VPS18 PIK3CA SNX14 HNRNPH1 EI24 IRF3 RAN CHMP2A HDAC6 CASP8 HNRNPH2 TBC1D25 NLRP6 RAB21 MAGEA6 RAB8B TLR2 UBE2D2 TPCN2 EIF4B FNIP1 KDM4B IRGM TFE3 RAB4A VHL ESR2 MATR3 CDKN1A CXCL8 PSMB4 ATG4D RETREG2 SETD2 PHAF1 CSNK2A2 WNK1 CAV1 UBC RPS16 FBXO7 TRIM27 TMPO PRKAB1 PHGDH VMA22 MCM7 RAB6B TUBA4A IAPP ELAPOR1 CLOCK FLT3 CSNK2B CREG1 CTSA RAB23 IMMT NPC1 UBQLN1 TUBA1A FKBP4 BIK IRF1 PDIA6 AHR STK3 OLR1 NEDD4 CASP7 DIDO1 ROCK1 LMNA TP53INP2 EIF4A3 DDB1 NAPA S100A8 AURKB RAB25 TRIM22 GSK3B EPAS1 LAMTOR1 HTRA2 HNRNPM DNAJC7 NSF RRAGC BECN1 BMPR2 EVA1A CSF1 GABARAPL1 BIRC2 FBXL2 PYCARD EWSR1 MOAP1 CCT3 PAICS HACD3 MAPK10 RIPK3 SIRT2 DCTN1 ACE2 TOM1 ITGB3 BNIP1 MYO6 NFE2L2 CHEK1 UBAP1 RAB11A LRRC25 AKT1 EPHB4 SLC2A8 LAMTOR2 HAX1 TXN AKT1S1 CTSS UCHL1 NCOA4 MAPK8 ATP6V1A FASLG SIRT6 SBF2 PICALM GRN PCM1 RAB9A HGF ATG16L1 ATP13A2 TUBB4B CXCL1 TAB3 THBS1 TRAPPC8 CXCR4 PIK3C2A DENND3 BID STK11 TRAF4 EPG5 PSAP AZI2 HNRNPU CGAS KPNB1 EIF4EBP1 KAT8 PRKAA2 IL10 EIF5A NRAS TNFRSF11B FOXM1 PRKAG3 MAGEA3 ACTB NOTCH1 CDK1 AMBRA1 EPHA2 HRAS MT2A PRMT5 CLEC16A YBX1 IMPDH2 ORMDL3 CHMP4B SCOC TNFRSF12A COPA MYD88 EP300 RNF186 CANX PLK1 MAP1LC3B2 PIK3CG ADAM12 DHRSX AHCY RB1CC1 BRAF IGF2R GAPDH NOP56 MYCBP2 MAPK15 HDAC3 TAB2 TLR3 DDOST SH3GLB1 IKBKB IL6ST ITGB4 HSPA5 RHEB IPO8 H2BC3 TRIB3 BAX SUMO1 GSK3A ATXN3 FURIN ITGA3 PLEKHM2 SGPP1 RPS27A RNF216 VMA21 TMEM150B NFKB1 BST2 YWHAG FUNDC1 MITF PTBP1 SERPINE1 RAB39B ATXN2 DAXX PHF23 GZMB PDCD6IP HDAC10 OPA1 TRAPPC5 EIF2S1 NEDD4L ABCE1 SMAD2 CHMP7 S100A9 LEP EPHB3 NUAK2 CD5L HDAC7 RAB39A NLRP3 VPS16 PDPK1 RNF41 RNASEL PIP4K2A HDAC2 TOMM40 ZFYVE1 ATP5F1A CPTP USP36 PSMD3 TMEM43 ITGAV EIF2AK4 USP30 MMP14 ABL1 HSP90AA1 PSMD4 IL2RA TUBB6 MALT1 VPS33A RAB35 NDRG1 RBX1 PIK3CD TMEM59 MAP1B GOPC PAWR FUS TECPR1 ZMPSTE24 CSNK1A1 FOXK1 IGF1R DAPK3 BMP4 PHB2 AKT2 BCL2L10 MAP1LC3C GABARAP
Column: 431_2025_6213_MOESM2_ESM.xlsx-Sheet1-Gene_Symbol

Genes (974): ANXA7 DNAJB1 LMNA SEC24C ANXA1 RPS16 TMED10 WAC SERPINE1 JAK2 DYNLL1 VDAC2 HMGB1 CASP3 SIRT5 TRAPPC5 EPHA3 SCOC FERMT2 STUB1 IL4 MLST8 HGS KAT5 PSMD11 MAP1B RAB6B STK4 BAD RAB21 YWHAH ITGA5 FMR1 FARSB BIRC2 PHGDH PIR TRIM65 ABL1 TBC1D17 IL10 HDAC3 DAP VPS35 SLC2A1 FOXO1 SGPP1 DAPK1 LRRC25 SNX30 NAMPT SMCR8 CLTC ERBB2 RAB5A NUPR1 SESN2 ATG10 SLK SH3GLB1 BCL2L10 MFN1 TOMM40 PIM1 CHCHD10 NRBF2 ARL13B TRAF3 ZMPSTE24 DRAM1 TERT YBX1 EPM2A NFKB1 OPTN ATP2A2 STAT1 DNMT1 HSPA1B TNFSF12 RAB25 NLRP1 VAPB BANF1 BOK DYNC1H1 AKT1S1 TUG1 CD44 VAMP7 TMBIM6 CASP9 PIK3C3 TFE3 RPN2 TNFAIP3 SYNPO2 MAP1LC3B2 LDHA FOXK1 HNRNPM DFFA EWSR1 PSMC1 LAMP2 NLRX1 GRAMD1A PHB2 HSPB8 EPHA1 PSMB5 TRIM32 NPM1 COL10A1 TSC2 SMAD5 RAB11A VPS39 RNF2 SPTLC1 MAP3K5 TTR SIRT3 VIM HNRNPU KPNA2 WDR45 RBMX RPS28 HSP90AA1 MFN2 TICAM1 IGF1R NUCLEOLIN DDOST ACER2 GABARAP TNFRSF11B MAP1LC3A ATG4C RELA SCD PTBP1 ENDOG PPP2CA CHMP4C AURKB RPS17 SHOC2 IL6R KL UVRAG TRIM16 ATP6V1A VPS13D RUVBL1 RAB8A PRPF8 HNRNPA3 BNIP1 PRKAG3 ROCK1 BMPR2 DIRAS3 TCP1 RPL23A HTRA2 NOD1 XIAP IL10RA USP36 PLIN2 ABCE1 ULK3 UBAP1 TFRC CDC37 JUN MTMR3 SNX14 BMP4 VEGFA IGFBP3 MYC PICALM RHEB CHMP7 SLC25A13 PIK3R4 COPB1 TRAPPC1 OFD1 MAPT BIRC6 BID PLEKHM2 SRC DIABLO SIGMAR1 PSMB8 PI4KB FLNA SH3BP4 BIRC5 VPS4A CHEK1 PSMD3 BSN TLR9 RRAGD CHMP6 LMNB2 PRKAG2 PRPH TRIM59 SIRT6 EIF2AK2 PIK3CD CDKN1A SLC35D3 SND1 MEFV PSMA6 MAP2K1 TNFRSF1A TOMM20 TP53INP1 PPARA VPS29 VDAC1 ESR2 TAX1BP1 NLRP3 METTL3 TRIM22 PSMC2 SMAD4 SKP1 IFNB1 INS EIF4B DDIT4 IGF1 DYNLL2 SLC2A8 LRSAM1 RAB10 PCBP1 MMP14 IL13 LAMP3 KEAP1 HSPA4 YAP1 BRD4 GRN RNF5 PIKFYVE HDAC8 NDRG2 CALR PSMB9 RPS3 BAX HDAC4 GNL3 RAB27A IL1B DAPK3 ATG3 DYNC1I1 VPS18 NOP56 PROM1 C9orf72 EIF4EBP1 DAPK2 USP14 RAB13 PTPN11 TMEM43 SEC23A GZMB ITGB2 CLEC16A MYH9 CAD MYL6 UBB TNFSF10 EEF2 MAGEA3 RPS15A GPR137 PEX5 STK3 GAA IRGM IGFBP5 ATP1A1 SPRED2 PSIP1 DNAJA1 BCL2A1 RASIP1 RNF186 RAB23 PDIA6 ITPR1 HNRNPA1 TUBA8 RPS23 CANX WDR41 HDAC6 TUBB CSNK1A1 HK2 TRADD TRPM2 TRIM13 FBXW7 MTHFD1 NEFH ITGB4 GPR137B CCT2 TSC1 RAF1 AMBRA1 RPS4X IL24 DVL2 UBE2D2 TXN KIF25 CREG1 LGALS1 IFI16 NOTCH1 SPTAN1 LARP1 RBX1 BNIP3 INSR MITF MYD88 ATM TBC1D5 PTRH2 PCM1 ATG7 RPLP2 BSG RPS27A JMY RAB8B EI24 SDCBP SPP1 EIF4G2 ISG15 C1QBP EIF2S1 FNIP2 RAB4A TLR2 TP53INP2 HSD17B12 PRKAB1 BAK1 HIF1A TPCN2 EPHB4 WWOX MAPK9 FURIN RAN MDM2 MTDH PFN1 MCOLN1 CSF1 NEDD4L PIK3CG TRIB3 TP53 VPS11 EPHB3 MAP2K3 TRIM28 LGALS3 CISD2 TRIM23 CTSB ULK2 CTSA XRCC5 CLOCK MLKL NR1H4 UBE2N DENND3 PIK3R1 CXCR4 IRF3 PPP1R15A GANAB ATP4A TUBB3 WIPI2 TFEB RAB5C TNPO1 AGER MAP1LC3B FUNDC2 TLR3 UBQLN4 NEDD4 DDX1 TUBA1C TPM1 LRPPRC TIA1 BMI1 ITGB1 TRAPPC4 SLC3A2 SQSTM1 ULK1 XPO1 FN1 TNFRSF10B PLK1 ACACA CRY1 TRAF4 CTSS TMEM74 MCM7 RAB6A HDAC7 TBC1D14 CCND1 PLEKHF1 NPC1 RAB1A PGAM5 TARDBP CKAP4 E2F1 ACBD5 CYCS ARG2 BST2 RAB9A HSPA1A ACSS2 DNM1L BNIP3L UBE2D1 COPA FLT3 APAF1 RPS6KB1 RAB18 MYO6 UCHL1 IRF1 WNK1 CD40LG JAK1 BIK VPS16 SIRT2 HNRNPA2B1 FNIP1 RNF41 CDK5 SNAP29 RAB24 CUL3 PSMC3 EPAS1 PIP4K2A S100A4 HNRNPH1 NUAK2 CDKN2A RPTOR GSN ELAVL1 PLEKHM1 APOB BCL2L2 DNM2 BCL2 ANXA5 CDKN1B FUNDC1 UBE2D3 LBR TOLLIP AURKA HMOX1 PDCD6IP IL17A DCTN1 APP EGFR LGALS8 WDFY4 EIF5 SBF2 LEP HSPB1 MALT1 IFT88 HAX1 UBA52 ZFYVE1 RAB5B ALDH2 CHMP4A FLNC THBS1 UBA1 DDB1 PGK1 STX5 YY1 MT2A EEF1A1 TRAF6 MYCBP2 GABARAPL1 USP30 HDAC9 USP20 GOLGA2 TRAF2 MAP1LC3C SIRT1 CSNK2B NBR1 ITGA3 ERLIN2 PIK3CB DEPDC5 PDPK1 FUS PPP2R1A GFAP ATG9A CASP4 OGT VPS13A WDR6 S100A8 SPG11 USP13 MCL1 MAGEA6 PIK3CA CREBBP FBXO7 DDIT3 UBE3C TMEM208 ARFIP2 IL23R PSAP CXCL1 CHUK TLR4 AR EPHB2 ZC3H12A RB1CC1 IL15 PIM2 RAB30 TMPO UBQLN1 HDAC2 ATG4B STK11 EIF2AK4 TEX264 EZH2 MAPK14 YWHAG CHMP2A NRAS ORMDL3 RAB35 USP10 IL6 SNRNP70 VTI1B DDX3X ATG12 RICTOR FADD DNAJA3 FIS1 PFKP CEBPB HSF1 XBP1 DNAJC7 PSMC4 ATG4D PIN1 FAS DAXX EPHA7 NAPA FKBP8 FGF21 P4HB RRAGC IGF2R ZKSCAN3 SNAP23 CSNK2A2 CFLAR IKBKE STAT3 XRCC6 MFF SOD1 STX17 RAB33B TUBA1B AHCY CUL4A AKT1 VPS33A MET IAPP IL6ST UBE2V1 CCT3 BBC3 TP73 ATG2B PSMA3 HSPA8 VCP FKBP4 BCAS3 GSK3B PSMD4 PRKAA1 VHL CAPNS1 MAPK15 CASP2 PIK3R2 MTMR14 ACIN1 AHR CASP8 UBTF NLRP6 CASP14 ING1 UBC CAV1 PPARG TRIM5 CSNK2A1 PPP3CB TRIM27 PTEN PSEN1 CHEK2 TECPR1 FLCN CD5L HMGA1 TNFRSF12A CAMKK2 ERN1 NFATC1 RIPK2 MAPK1 EXOSC2 HNRNPK TNFSF11 DIDO1 COPB2 TRIM21 SETD2 TFAP2C PAWR CLU RB1 LMNB1 RPLP0 RRAGB CCT8 GOPC TOMM22 BIRC7 SKP2 DDX5 PANX1 BRAF PHF23 DHX9 HGF MTMR9 PIM3 COPZ1 PRKAA2 SLC25A3 ATP12A RSL1D1 NSF APOE BECN1 SUMO1 HSPA9 RPA1 NIPSNAP1 ACAT1 RPL7A ACTB RNF166 CCT6A ATXN2 CTF1 ATG16L1 GRB2 EEF1G RAB39B RAB1B AVEN CASP1 PTPN22 MYBBP1A TBC1D25 SREBF1 ATG9B RNASEL TANK WDR47 STBD1 FASLG PARP1 PRKCI ATG5 BCL2L11 SERPINF1 KPNB1 GSK3A RRAGA CCR5 ESR1 PYCARD HTT HRAS PAICS RPS2 PINK1 ATP13A2 CUL4B HDAC1 NUP93 DDX6 CTSK CD274 TGM2 UBQLN2 ITGB3 HERC1 TUBB6 FTH1 TBK1 EEF2K DCN TBC1D15 IKBKG MAP3K7 NOD2 FAF1 PSMB4 SERPINA1 BMF PMAIP1 TMEM59 HDAC10 PARK7 VAPA EIF5A PRKAB2 ATF4 RAB2A YWHAE RUVBL2 MAPK3 VPS41 TRAP1 NFE2L2 HADHA RNF216 EP300 SH3BGRL MAP1S FBXL2 EIF4G1 RAB41 AIFM1 YWHAQ S100A9 RAB12 WIPI1 DHRSX ATG2A RNF213 IMPDH2 SMAD1 VMA12 ACE2 RAB33A LDHB SPARC CALCOCO2 MAPK10 PSMC5 TUFM HSPA5 ATP6AP2 NR4A1 KRAS PIK3C2A EPHA2 HNRNPH2 WDFY3 RUNX2 CTNNB1 CASP7 TUBA4A TM9SF1 TECPR2 ATG16L2 HSP90B1 NCOA4 TMEM106B DCP2 RAB7A BCAP31 TRIM11 EIF2AK3 TSG101 FASN ADAM12 AP2M1 CHMP4B PDCD4 HIPK2 BCL2L1 ATF6 HSPD1 KHDRBS1 IMMT PRKDC BCL10 YWHAB TNF CCT4 SNX4 AZI2 FOXO3 PSMA1 TOM1 PSMC6 SMAD3 PRMT5 SNCA PEA15 PRKCD MYO1C IFNG GABARAPL2 TUBA1A HSP90AB1 NR1D2 TMEM41B PCNA ZRANB1 CFTR HDAC5 TP53BP2 AIM2 TGFB1 KRT18 TBKBP1 MOAP1 RAB26 CLN3 GJA1 DDX17 BAG3 MAPK8 RIPK3 CTSD OPA1 RAB38 WDR24 FBP1 MFSD8 DYNC1LI2 SEC16A ATG4A RNF185 IL2RA RPL4 NDRG1 FNBP1L IKBKB TRIM50 DNAH8 TLK2 SYT11 ZDHHC12 FYCO1 IPO8 OLR1 MTMR8 MCOLN3 VAMP8 UNC13A SIK2 GAPDH EIF4A3 WNT5A ATXN3 CCT7 COL1A1 SPHK1 LRRK2 SLC37A4 TOMM5 CHMP2B AKT2 RAC1 GBP1 SMAD2 YWHAZ EMD G3BP1 TRIM17 PSMD2 BIRC3 MATR3 HDAC11 PPP1CA ANXA2 VMA22 TMEM150B TMEM39A LAMP1 ITGAV PRKAG1 SIDT2 FOXM1 RIPK1 FOXK2 PABPC1 RAB14
Column: 431_2025_6213_MOESM4_ESM.xlsx-Sheet1-1051_common_elements_in_autophagy_and_GSE119600

Paper: PMC12149258
